Source: Rummagene, which extracts columns of genes from supplementary tables. Genes are given as human symbols even where the study used another organism, and not in the table's order.

Genes (81): ABCC1 ACSL4 AIFM2 AKR1C1 AKR1C2 AKR1C3 ALB ALOX12 ALOX15B ASNS ATF3 AURKA BAP1 CAPG CAV1 CDKN2A CS DDIT3 DDIT4 DNAJB6 DRD4 DUOX1 DUSP1 EGLN2 EMC2 ENPP2 FADS2 FANCD2 FTH1 FTL G6PD GLS2 GPX2 HAMP HELLS HRAS HSF1 HSPA5 HSPB1 IL6 MAFG MAPK3 MIOX MT1G MT3 MYB NCF2 NF2 NNMT NOS2 NOX1 NOX4 NQO1 NRAS PLIN2 PML PRKAA2 PTGS2 RPL8 RRM2 SLC1A4 SLC1A5 SLC2A1 SLC2A14 SLC2A6 SLC38A1 SLC7A11 SLC7A5 SQSTM1 SRC SRXN1 STEAP3 STMN1 TFRC TP63 TUBE1 TXNRD1 YY1AP1 ZFP36 ZFP69B ZNF419
Column: peerj-09-11627-s004.xlsx-Sheet1-Gene; peerj-09-11627-s006.xlsx-Sheet1-Ferroptosis-related_gene
Caption: HCC, 69 up-regulated genes and 13 down-regulated genes were authenticated (FDR <0.05, log2FC >1; **Table S3**)  The differentially expressed ferroptosis-related genes  Click here for additional data file

Genes (240): ABCC1 ACO1 ACSF2 ACSL3 ACSL4 ACVR1B AGPAT3 AIFM2 AKR1C1 AKR1C2 AKR1C3 ALB ALOX12 ALOX12B ALOX15 ALOX15B ALOX5 ALOXE3 ANGPTL7 ANO6 ARRDC3 ASNS ATF3 ATF4 ATG13 ATG16L1 ATG3 ATG4D ATG5 ATG7 ATM ATP5MC3 ATP6V1G2 AURKA BACH1 BAP1 BECN1 BID BMAL1 BNIP3 BRD4 CA9 CAPG CARS1 CAV1 CBS CD44 CDKN1A CDKN2A CDO1 CEBPG CHAC1 CHMP5 CHMP6 CISD1 CISD2 CS CXCL2 CYBB DDIT3 DDIT4 DNAJB6 DPP4 DRD4 DRD5 DUOX1 DUOX2 DUSP1 EGFR EGLN2 EIF2AK4 EIF2S1 ELAVL1 EMC2 ENPP2 EPAS1 FADS2 FANCD2 FBXW7 FH FLT3 FTH1 FTL FTMT G6PD GABARAPL1 GABARAPL2 GABPB1 GCH1 GCLC GDF15 GLS2 GOT1 GPT2 GPX2 GPX4 HAMP HAVCR1 HBA1 HELLS HERPUD1 HIC1 HIF1A HILPDA HMGB1 HMOX1 HNF4A HRAS HSD17B11 HSF1 HSPA5 HSPB1 IDH1 IFNG IL33 IL6 IREB2 ISCU JDP2 JUN KEAP1 KLHL24 KRAS LAMP2 LONP1 LPCAT3 LPIN1 LURAP1L MAFG MAP1LC3A MAP3K5 MAPK1 MAPK14 MAPK3 MAPK8 MAPK9 MIOX MT1G MT3 MTDH MTOR MUC1 MYB NCF2 NCOA4 NF2 NFE2L2 NFS1 NGB NNMT NOS2 NOX1 NOX3 NOX4 NOX5 NQO1 NRAS OTUB1 OXSR1 PANX1 PCK2 PEBP1 PGD PHKG2 PIK3CA PLIN2 PLIN4 PML PRDX1 PRDX6 PRKAA1 PRKAA2 PROM2 PSAT1 PTGS2 RB1 RELA RGS4 RIPK1 RPL8 RRM2 SAT1 SCD SCP2 SELENOS SESN2 SETD1B SIRT1 SLC1A4 SLC1A5 SLC2A1 SLC2A12 SLC2A14 SLC2A3 SLC2A6 SLC2A8 SLC38A1 SLC3A2 SLC40A1 SLC7A11 SLC7A5 SNX4 SOCS1 SP1 SQSTM1 SRC SRXN1 STAT3 STEAP3 STMN1 TF TFAP2C TFR2 TFRC TGFBR1 TLR4 TMBIM4 TNFAIP3 TP53 TP63 TRIB3 TSC22D3 TUBE1 TXNIP TXNRD1 UBC ULK1 ULK2 VDAC2 VEGFA VLDLR WIPI1 WIPI2 XBP1 YWHAE YY1AP1 ZEB1 ZFP36 ZFP69B ZNF419
Column: peerj-09-11627-s003.xlsx-Sheet1-Driver
Caption: 108; Suppressor: 69 were identified from FerrDb Database (Zhou & Bao, 2020) (FerrDb, http://www.zhounan.org/ferrdb/; **Table S2**)  A list of ferroptosis-related genes from FerrDb Database  Click here for additional data file

Genes (240): ABCC1 ACO1 ACSF2 ACSL3 ACSL4 ACVR1B AGPAT3 AIFM2 AKR1C1 AKR1C2 AKR1C3 ALB ALOX12 ALOX12B ALOX15 ALOX15B ALOX5 ALOXE3 ANGPTL7 ANO6 ARRDC3 ASNS ATF3 ATF4 ATG13 ATG16L1 ATG3 ATG4D ATG5 ATG7 ATM ATP5MC3 ATP6V1G2 AURKA BACH1 BAP1 BECN1 BID BMAL1 BNIP3 BRD4 CA9 CAPG CARS1 CAV1 CBS CD44 CDKN1A CDKN2A CDO1 CEBPG CHAC1 CHMP5 CHMP6 CISD1 CISD2 CS CXCL2 CYBB DDIT3 DDIT4 DNAJB6 DPP4 DRD4 DRD5 DUOX1 DUOX2 DUSP1 EGFR EGLN2 EIF2AK4 EIF2S1 ELAVL1 EMC2 ENPP2 EPAS1 FADS2 FANCD2 FBXW7 FH FLT3 FTH1 FTL FTMT G6PD GABARAPL1 GABARAPL2 GABPB1 GCH1 GCLC GDF15 GLS2 GOT1 GPT2 GPX2 GPX4 HAMP HBA1 HELLS HERPUD1 HIC1 HIF1A HILPDA HMGB1 HMOX1 HNF4A HRAS HSD17B11 HSF1 HSPA5 HSPB1 IDH1 IFNG IL33 IL6 IREB2 ISCU JDP2 JUN KEAP1 KLHL24 KRAS LAMP2 LONP1 LPCAT3 LPIN1 LURAP1L MAFG MAP1LC3A MAP3K5 MAPK1 MAPK14 MAPK3 MAPK8 MAPK9 MIOX MT1G MT3 MTDH MTOR MUC1 MYB NCF2 NCOA4 NF2 NFE2L2 NFS1 NGB NNMT NOS2 NOX1 NOX3 NOX4 NOX5 NQO1 NRAS OTUB1 OXSR1 PANX1 PCK2 PEBP1 PGD PHKG2 PIK3CA PLIN2 PLIN4 PML PRDX1 PRDX6 PRKAA1 PRKAA2 PROM2 PSAT1 PTGS2 RB1 RELA RGS4 RIPK1 RPL8 RRM2 SAT1 SCD SCP2 SELENOS SESN2 SETD1B SIRT1 SLC1A4 SLC1A5 SLC2A1 SLC2A12 SLC2A14 SLC2A3 SLC2A6 SLC2A8 SLC38A1 SLC3A2 SLC40A1 SLC7A11 SLC7A5 SNX4 SOCS1 SP1 SQSTM1 SRC SRXN1 STAT3 STEAP3 STMN1 TAFAZZIN TF TFAP2C TFR2 TFRC TGFBR1 TLR4 TMBIM4 TNFAIP3 TP53 TP63 TRIB3 TSC22D3 TUBE1 TXNIP TXNRD1 UBC ULK1 ULK2 VDAC2 VEGFA VLDLR WIPI1 WIPI2 XBP1 YWHAE YY1AP1 ZEB1 ZFP36 ZFP69B ZNF419
Column: peerj-09-11627-s003.xlsx-Sheet1-Unnamed_2

Paper: PMC8202323
